Paper: PMC9502786
Gene lists read by software from the paper's tables and supplementary files (Rummagene). Names were converted to human gene symbols, whatever the organism studied; row order is not kept.

Column: polymers-14-03740.nxml--Specimens; polymers-14-03740.nxml--Test_Specimens
Caption: of the SP4 specimen are given in Figure 13. As can be seen in **Table 4**  Summary of the damages observed in the experimentsSP1SP2SP3SP4SP5SP6SP7
Genes (7): SP1, SP2, SP3, SP4, SP5, SP6, SP7
